Paper: PMC6911077
Source: Rummagene, which extracts columns of genes from supplementary tables. Genes are given as human symbols even where the study used another organism, and not in the table's order.

Column: 41467_2019_13082_MOESM3_ESM.xlsx-Supp_Fig4B-Source_File_for_Supp_Figure_4B
Genes (24): NDUFS3, EXO1, MRE11, RAD50, PCNA, TP53BP1, TRAP1, XRCC6, POLR2H, HSP90AB1, POT1, SSB, TP53, CHEK2, MSH2, MSH6, TERF2, CDK4, PRKDC, HSP90AA1, CHEK1, PPP2CA, RFC4, RPL22
